Paper: PMC11453089
Source: Rummagene, which extracts columns of genes from supplementary tables. Genes are given as human symbols even where the study used another organism, and not in the table's order.

Column: 12903_2024_4959_MOESM1_ESM.docx-1-Antibodies
Genes (10): HAVCR2 CD69 IL17A CD8A IL22 KLRB1 CD4 ITGAE TNF CD38
